Paper: PMC3638713 (part 18 of 31)
Gene lists read by software from the paper's tables and supplementary files (Rummagene). Names were converted to human gene symbols, whatever the organism studied; row order is not kept.

Column: OTT-6-447-S4.xml.xls-t-test_p-value_threshold_0_01-Unnamed_158
Caption: Health. The fold changes of genes that were upregulated in cancer are also reported (**Supplementary Table 4**)  The fold change of genes that were upregulated in cancer
Genes (1768): REST, RRP9, MYCBP, RPL13, IRF5, CFHR4, CLTA, HSPA4, PSMB1, CD44, RPS19, DKC1, ATP9B, PEDS1-UBE2V1, WRAP53, POLR2G, EOLA1, KCNAB1, PBX1, MEA1, GSK3B, MTHFR, TAF1B, RAB26, PARPBP, NF1, GPLD1, HMGB1, SLC35E1, PCDH11X, TADA3, ATXN10, RABEP2, MYL12A, DAXX, B4GALT4, IL6ST, KPNB1, CYP2C18, STRAP, ANKRD34C, PPP1R2, RBMY1J, RPS23, HMGA1, PNISR, MATR3, CAPZB, CSTA, FRMPD4, ARL17B, PPP1R8, ATF2, TFPT, ELP6, STX6, RPL7A, RPL27, METTL2A, RPL10A, CACYBP, NOSIP, MARK3, RPS7, PRMT3, TBL1XR1, NUP153, RPL23, TM9SF3, PYCARD, RPA1, GSK3A, YWHAZ, DDX5, PIGN, AP2S1, KXD1, UPF2, ETNK1, PTN, ADISSP, MDM2, CRIPT, MAP4K5, HCRTR1, DUSP11, RPLP2, RPL13A, SKP2, PWP1, DDB2, UBE2D1, CCL24, NUP62, PGLS, SEMA3C, RPS25, RPL11, RPL21, NOL7, PPIL2, MTNR1A, RPL18, CNTNAP3B, CXCR6, HMGN2, TUBA1B, RPL28, DENR, TKT, DAPK1, RTRAF, LPP, H2AZ1, PPIB, PRKCH, IMP4, SYNCRIP, RAP2A, CHD2, RPL9, BECN1, RPL7, SLCO1B3, S100P, RPL26, CEMIP2, PSEN1, PGAP2, AGGF1, EIF3J, AMMECR1, SNX16, TWF2, C11orf58, PCLAF, HNRNPD, PSMC6, BUB3, TRIM27, NXT2, LRP8, DPY30, PPP1CC, RPL36, MOCOS, CDK13, XRCC6, CNPY2, TPR, ZNF263, CENPI, ZNF674, SERF2, RPL27A, SOX4, NPM1, MZT2A, ZBTB1, ABCA1, TBC1D9B, IFNGR1, TRAPPC9, TENT4A, TMED3, FTSJ1, SYCP1, RRP7A, CRKL, ACTL6A, RPL32, RPLP0, RPS20, RPS15, PTPN11, XKR8, PHTF1, IRF2, CDCA8, TRIM29, KCNE4, HSFX1, GOLGA5, IL10RB, OLA1, HNRNPU, SRD5A1, HIGD2A, CCT7, METTL2B, HTR1E, TRAF3IP2, NMI, SH3GLB1, GYPA, DDX41, ELOC, FBL, MGAT2, FDPS, ZNF750, WDR4, PLA2G5, ZNF593, DAZAP1, AMIGO2, ESS2, LRRC8B, TBCB, PRMT2IP, EIF3E, SYNC, ONECUT2, CDC25C, RNFT1, GABPA, OPRM1, GID8, ELF4, BLTP1, TNFRSF21, MAPK3, SLC25A38, CYP2A6, PLA2G10, HTATSF1, CSNK1G3, RANBP9, RPL34, TMSB10, SLC75A1, DPAGT1, SLC39A6, MYOF, PAK2, TNFAIP8, CEP192, CDHR1, SNRPD2, NEDD8, CYBC1, ARF1, MOB1A, EEF1G, ABCE1, RBMX2, ZNF93, SEC22A, EIF2S2, BRD7, DAP3, E2F3, BOLA2, NEMF, PDCD6IP, CPNE1, MGAT1, HSP90AA1, RBM14, PDPK1, DOCK9, PDCD2, RPP40, CDS1, CHRNA3, ZBED5, ABI1, LHFPL2, RAB3GAP2, NOL11, SCGB2A1, PDLIM1, EIF3I, RINT1, ITGB6, DIRAS2, AFF3, SMARCC1, PTPA, ABHD2, PRPF19, GCFC2, ASF1B, CAST, RAB22A, URI1, SNX13, GTF2I, EOLA2, RUFY3, RIMS2, RPS10, RPS27, RPS17, ANKRD12, SERP1, MTDH, EPN2, TMSB4X, RHOA, HDGF, THRB, C1orf35, HK2, RCAN3, ADO, NME1, RPS16, GNG10, ELOVL1, SNRPF, RBMY1D, ZNF614, KIF18B, PDCD6, ATP5MC2, TMEM134, SERINC5, NCKAP1, IPO7, RAD51AP1, COL10A1, KIF5B, MTUS2, MORC3, KCNV2, SHANK2, DNM1L, RCHY1, SLITRK5, STAM, DCC, TIPIN, TTC3, GTF2H1, TTF1, RPS15A, TMEM43, IL26, GZMB, PCDHGC3, GALNT7, CSTF3, PSME3, DUS2, ANGEL1, CST7, EEF1B2, DYNLT1, AP3S1, MTF2, RYK, ZZEF1, CELSR3, NOVA1, NUDC, NAP1L1, CTSS, ACRV1, CCZ1B, HNRNPAB, PCID2, PLSCR3, POLE2, SGCD, BUB1, LRRTM2, ARHGAP26, GLUL, TRAF6, CACNB3, WNK1, MAP7D3, KDM3A, MORC2, CHRNA5, U2SURP, PSMB4, CTRC, SLC2A10, PSMA1, PSMD4, BIRC2, HNRNPR, KIF18A, FBXO11, CDC123, SP2, ARHGDIB, BABAM1, SSR1, DUT, SLC20A1, DCK, ST3GAL5, PRICKLE4, PSMD12, FDFT1, CFAP298, CREBZF, PSMA5, ZNF207, SHOC2, EIF4A2, PRR14, SIGLEC8, PAQR3, BMP2, MORC1, DGUOK, CYP2C9, FSHR, RPS3, CUL1, CXCR5, UBE2L3, ERN2, M6PR, POLR3E, RUVBL2, TMEM186, ERBB3, DLK2, MED6, PAEP, PTMA, TFF2, XPO6, ORMDL2, C2orf68, RPS13, ANP32A, GFPT2, ATG12, NOP53, PDS5A, CSNK1A1, ZNF250, NONO, PAPOLA, MAPK8IP1, NCR1, CNBP, DDX46, CNOT1, RPSA, UBXN2B, MELK, MAP3K7, VPS37A, RPS6, FABP5, CYB5B, RPS2, PAPSS1, ZWILCH, RSL1D1, ARL6IP1, ORC6, GORASP2, TANK, CEBPA, EXOSC8, MTHFD2, PSMD7, CASP6, UTY, H4C4, EPS15L1, SWAP70, PHB2, RPS9, C4BPB, MINAR1, RAP1A, TAF13, PEX13, RPL3, NOP14, STAMBP, EIF4E, UBA52, RANBP1, MYDGF, NOL8, APOA1, CTCFL, MYOZ2, ODF2, VBP1, RECQL5, LDHA, TRAF3IP3, PDIA4, BCLAF1, DEK, TRPC6, NR4A3, CTAG2, HMGXB4, CXADR, TNFAIP2, CCNB1, NRIP1, KIF25, AK2, CKAP2, CCZ1, MYB, NME2, TIMM17A, ROCK1, HAL, ATR, SPACA1, EIF2B3, LILRA3, VRK2, CLEC1B, SMCHD1, YY1, RBMY1A1, PCDH11Y, AIMP1, SLC35A2, UBE2V1, MRPL3, RNF7, YBX1, MANF, ECT2, IL6R, RAB40C, NSFL1C, PUM2, ZNF304, HCCS, STS, CLIC1, ADNP, BOLA2B, HNRNPA0, SRSF10, ARMC1, CDK8, ADGB, PTBP1, CNGB1, PTPRZ1, SPRYD7, CNN2, RRM1, EIF3F, YWHAQ, PSMB8, RPN1, JRK, REEP5, CHCHD2, FERMT2, KARS1, MARK1, MORF4L2, SIGLEC1, MAN2B1, CHD5, STIL, MACROH2A1, CYRIB, IFNAR2, HNRNPM, RPL10, HEY1, NUFIP1, SPCS3, SUMO2, DSC3, TCP1, DSTYK, AMZ2, CFL1, MED17, SLC25A30, SMARCD2, PDIA3, NSA2, RAI14, RPS8, TNRC6B, RPS18, CCT3, UBE2D3, ADAM10, EXOC1, FEM1B, CDK16, OXLD1, SAP30, SIAH1, RPL37A, SHOX2, CLEC5A, C6orf47, PSMG2, IKZF5, MED28, CACNG5, HK1, TRMT9B, GIP, NPM3, B3GNT4, SKIC8, ITGAE, ZNF675, PGA5, CABP5, RELA, COPA, CHRNA4, GNAT2, RREB1, MLNR, STK38, PSMB3, MYL12B, LY6E, RIF1, RPL37, EIF6, NSMAF, RPS6KA2, CDK7, CBX8, PMS1, RPL36AL, CDK1, ERGIC3, UBE2E1, DPP8, EHMT2, SPAG6, CCNB2, RPL35A, NIPBL, HLA-DQB2, CTNNB1, PSME2, GABPB1, TUT7, CAPZA1, SBNO1, TMEM123, ZFP30, EDDM3A, ANKMY1, OAZ3, SH3GL3, VCP, GNG13, PEX11B, SELL, RPL30, TTC9, TGFB2, RALA, DBF4, PKP3, PAX1, TAL1, MTMR1, SYNDIG1, PMAIP1, ITGB3, CYSLTR1, TUG1, SON, CCT8, PPP2R5E, ZFR, ERO1A, TOP2A, VPS4B, TLCD3A, HEATR1, EIF1, ZNF217, ISG20L2, HNRNPC, RGR, CDC42, ACOX3, PIGF, RNF34, TXLNG, RPN2, MKNK1, ITGA3, SHFL, PSG11, MGAT4C, YIPF4, LDAF1, TUBB4B, TMEM14B, GMCL1, RCN2, PRDM5, BMP8A, TNXB, FBN2, DYNLL1, NCOR2, RPL6, TDG, SKIL, EVX1, IFI16, PPP1R14B, DNAJA1, ZKSCAN1, RBMY1B, ETF1, ZNF528, PTPN2, RB1, KDM4C, ITPA, SIGLEC7, STYK1, TFR2, EIF3L, CNOT6, COPZ1, RPS12, TOR3A, TRADD, LRIF1, BTBD1, ARPC1A, GTF3C3, S100A11, TMEM184C, UBE2D2, SSX1, MBD4, ARPC5L, ENOX2, LMAN1L, CCL18, MFSD1, SERPINB2, P4HB, VIPR1, CHMP2B, AASDHPPT, CCNT2, EIF3A, SLC4A7, UFC1, RAB5C, BCAP29, RBM4, VPS54, CBFB, FAM149B1, NUP37, SEL1L3, TMA7, DENND5B, MBD2, YTHDF2, POU3F4, TP63, GGNBP2, NIPAL2, PPARD, TFAM, SNRPB, TSPAN5, KCNA3, RBMY1F, CD47, RPS26, PLPPR2, SPON1, ATP5F1E, ZNF107, TFG, BAZ1A, PRPF38B, UBQLN2, LY6G6C, ARPC5, RBM25, CDC27, NAA10, TRD, UBA3, KRT17, NUCLEOLIN, GOLT1B, BANF1, SYNE3, ZNF710, USP15, MKRN3, UBE2G2, ADRA1A, NUP93, RASA1, RBM39, CNIH1, PSMD8, PRKD2, PTPN6, DEDD, GTPBP4, MAPK14, H3-3A, CHD8, SPATA7, NCOA3, RPS11, HMGN1, RPS24, ENGASE, HUWE1, BNIP2, FHL2, SNRPD3, MMP3, ALG5, CDCA4, HSBP1, ABCF2, HSPBP1, NPY2R, ALG3, UTP18, GTSE1, CNGB3, ETS1, LRRFIP1, RPL36A, SEMA4C, RPS28, EIF5, ABCC3, WDR46, WAPL, SSBP1, SLC30A5, USP34, ADAM12, CPAP, SH3BP1, GAP43, DAPP1, TAX1BP3, RAD54B, DMRT1, ACTMAP, USP48, PABPC3, EMP2, PIK3C2B, DNAJC10, RPL35, RPL17, SRSF9, TCAF1, SRSF7, TTK, TOP2B, MED27, PAPOLG, ATG5, CDC5L, AP4S1, EMG1, PUS1, ALG8, SLC9A1, DDX3X, NAV3, SPAST, RPLP1, HTATIP2, STK26, C5AR2, LRRC42, TGIF1, GOSR1, MMP14, KCNMA1, PPARG, PABPC4, S100A6, SNUPN, MRPL11, MREG, TRMT112, CAPRIN1, TRAPPC2L, ETV2, UTP11, ASF1A, KLHL7, ZNF587, GAR1, PRDM2, SPC25, NCR2, CASP4, MYL6, CKS2, HOXB9, BZW2, EDEM3, KHSRP, PANX1, INPP4A, LSM6, HSF1, CCT6A, PRIM2, TMEM87A, AGPS, THUMPD2, FCF1, KDELR2, CSF2RA, YES1, CSHL1, IBA57, CDK4, BRS3, TRAM1, PKP1, PBRM1, PIWIL2, TNP2, RPS14, ADRM1, GDF11, PARP1, OVOL2, SNX6, SNRPE, UBE2K, SCFD1, HNMT, BCAP31, NAB2, OAZ1, DLG1, USP4, COL4A3, WSB2, MYD88, USP7, RUNX1, KRT10, COPB1, USB1, TMEM248, CYFIP1, GPR87, COPS6, RBBP4, ITGB1, NUP50, IL36RN, RBX1, RBMX, SSR4, PARP4, NACA, GPR65, POLR2E, PAICS, MAGEA2, KCNQ1, APAF1, KHDRBS1, RTF1, UBR4, TCF3, CBX3, NSUN5, ARHGAP1, CORO1B, CREG1, FGFR2, CCT4, RPS5, TMEM50B, F11R, SGPL1, OR1A2, ILF2, TOPBP1, RNMT, CD96, ZNF551, IHH, UBP1, CYP2R1, SRI, UTP14A, GMPS, ZNF12, EEF1A1, PARVB, PSMC2, HNRNPA1L2, OSBPL7, TSPO, POLR1D, SEC24D, NUP98, HFE, SERBP1, N4BP1, RPS21, TM9SF2, TSR1, NIF3L1, ILF3, FLI1, RLIM, GYS1, VCL, DPM1, DDOST, RAP2B, PNLIP, MMADHC, NLGN4X, RPL8, ATP6V0E1, OSGIN2, RNF13, ACSBG1, APOBEC3C, FIP1L1, EMC1, GTF2F2, LPAR2, CPNE7, FASTKD2, TAF10, TIAL1, RRAGB, NUS1, ICA1, KIR2DL2, RIOK3, BLZF1, TRIP12, KIF1C, RNASET2, PPP2R5D, NUDT21, TSC22D2, USP14, NACA2, MARCKS, RAB2A, H3-3B, CNTNAP1, LSM7, BTF3, QSER1, U2AF1, HNRNPUL1, ZNF200, KRT7, RPL18A, FSTL4, RUVBL1, TRIM10, CHN2, PGA3, NAE1, RARS1, CEP55, CYB561, CSE1L, SMAD2, RER1, RPL3L, LYRM4, PPP1R11, SCARB1, DIMT1, MRPS27, MED4, CILK1, FKBPL, SFN, PLXNA1, FOXA1, SAFB, RAD1, COMMD3, SEC24B, CD27, CPOX, CDK2AP1, GNAI3, TPT1, IL4, SMNDC1, USP3, ZNF350, ANXA2, SRM, ZFAND6, PRKCA, TIAM1, GRN, SRP9, CCDC90B, GYG1, ABCB11, VEZT, OCRL, TFPI, MAPK1, ADK, ZNF337, NPTX2, PTCD3, NUBP2, ZIC4, SPINK1, SLC38A2, RNF39, ZC3H13, RMND5A, ZNF146, LIMA1, SSRP1, RPS29, HYOU1, ACIN1, NAA15, KPNA1, BZW1, PSMD6, NR2C1, FNDC3B, SEC61G, PITRM1, PLCB2, UBE2C, BAIAP2L2, DDX23, RBMY1E, HDHD5, NQO1, USO1, CCHCR1, SMAD5, PGAM1, TP53AIP1, SUV39H2, RPL5, TMC6, PRMT2, EIF4G3, REEP4, GAS7, HMGB3, EEF1D, ZNF24, MFAP3L, RPL29, ADPGK, BHLHE41, SMG8, SMC4, H2AC25, MPZL2, TAGLN2, CCDC47, PCSK2, CALML5, GTF2E2, NF2, SRPK1, ARPC3, KPNA2, AFP, CSGALNACT2, TAF9, CKS1B, PPP1R12A, PPAT, TSPAN13, RPL4, DAPK3, ELF1, PSMA3, TNFSF11, ACO2, GNL2, H2AC4, ELAC1, LYPLA1, RBFOX2, CASP7, SULT2B1, SMARCE1, KCNA4, PLCH1, PSMD1, TACSTD2, MEMO1, GALNT1, SEC11A, GTF2E1, PDE6H, GPR176, LGALS3, ORC5, NIPA2, TBC1D22A, EIF4H, B3GALT2, TAS2R10, RPS27A, DCLRE1C, TMEM258, PSMA6, FAM89B, PBXIP1, HMMR, C1RL, EFHD2, BCL11A, KIF2C, EIF3B, NDC1, CLTC, OR10H3, JARID2, POLR1C, EZH2, FKBP8, MAGEA2B, PLP2, NSF, ALDOA, SOCS5, UCHL5, ARPC1B, TES, LGALS9, GFPT1, INAVA, ATP5MF, SMAD4, TMEM165, TRA2A, TFDP1, RPS4X, SSR2, FXR1, MEX3C, TMEM70, KLF1, OAS3, ACTG1, AUP1, PIDD1, MBL2, RCN1, ATXN2L, FXYD3, SRSF3, MIF, CDKAL1, LSM5, EWSR1, RPL12, PPP2R5C, ELOVL6, CLNS1A, NGLY1, UBL4A, PTGES3, HSPH1, PPP3R1, TASOR2, CASP2, TXNL1, THAP10, UBE2NL, NOLC1, TMEM267, HTR5A, MBIP, IKBKE, HNRNPA1, SCARF1, NOP10, ADSS2, COPS2, DCAF13, PTGDR, BMS1, CDC42SE1, PPIE, ARF4, MACROH2A2, KCNH4, CNOT8, ERCC6L, KDM5A, AP1B1, POLR2D, UBE2V2, CREB1, CD9, DPF2, RAB5IF, PSMD10, ATP2A2, PARK7, RBM12, EIF3H, POLR2B, RPL23A, DCTD, DLGAP1, VPS50, HCRT, PTP4A2, SUMO4, GNRH2, IDH1, YWHAB, SIX1, BCL6, RPL41, SEC23IP, HSPB3, GAPDH, TMPRSS11E, SKP1, ELAVL1, FUBP1, DSC2, ABCD1, RNPS1, PCDHGA8, FURIN, XPO1, EIF2AK2, MORF4L1, IFNGR2, PAK1IP1, LMAN2, ZNF410, SF3B1, ICOS, CD300A, ZNF45, TP53BP1, TNKS2, MAP3K5, CENPU, HDAC1, ERH, DDB1, RPL31, DDX21, CASP3, MASP1, RNASE2, GDI2, CFAP20, CTPS2, STAG2, YIPF3, MOCS1, OR7A10, GLRA1, STAT1, MEX3D, KIAA0930, PPP4R1, RAC1, PPP1CB, INTS8, CACNB2, CPSF6, HDAC3, PFKL, PSMA4, MX2, OBI1, SRSF2, GATAD1, RAD21, CSK, MR1, TP53, STK24, CD63, DNAJC9, SLBP, GP6, KCNQ3, PA2G4, DPY19L1, CD164, KRAS, NUTF2, PTCH2, RFC2, SIRT7, TUBB, UBA2, SLC15A1, NCBP1, NXN, TCIRG1, PABPC1, TCERG1, APOBR, HSD17B1, HNRNPA2B1, VPS35, ZC3H15, USP6NL, EIF4G2, INPP4B, FRYL, NRAP, ASH1L, KMT2A, PCMT1, PRRC2C, DR1, TMBIM6, NEBL, SSB, TLL2, RECQL, EIF2B1, ST8SIA1, DCP2, PPIA, RCC1, TECTA, IFNA21, TBC1D2, MARCKSL1, SLC25A31, RPL19, KYNU, FKBP1A, PDCD5, HPS4, LIMS1, COIL, FGFBP1, HBS1L, AFG2B, SMAD3, APOBEC3G, SPCS1, SNAPC3, TCF25, RACK1, FARSA, RBBP7, EMC8, GSC2, ARPC2, RBMS1, BID, RPL38, PDCD10, TUBG1, EIF2AK3, ACTR3, UBXN4, DNAAF2, RPL39, PDE6B, PGA4, GPALPP1, UBXN1, ALG6, CARS1, HSPA8, STX4, PCIF1, RAB4A, IL5RA, IMPDH2, UBE2E3, GLRA3, RPS3A, COA4, TNIP2, LECT2, SPDEF, ANKRD10, HSPE1, POLR2L, TMCO1, MOB4, UBE2N, EIF4A1, TMEM100, PYGO1, UQCR10, LRCH4, TPI1, EI24, VPS13C, ATP6V0A2, SELENOW, FRMD4B, JTB, MAPK6, RPL22, RPL15, EIF4A3, MECR, NPRL2, EIF3M, TMED2, SUPT5H, MFAP5, RRN3, ACTR2, CCT5, PSMA7, NT5C2, MSX2, GLRX3, SEMA3D, ZPR1, HYAL4, KCMF1, CEP76, FZD10, MFAP1, TGM2, MIOS, TM7SF2, SHQ1, GGCX, PAIP1, TRMT61A, NAT10, CHIC2, CACNB1, SRCAP, GPR85, ASCC3, DIP2A, AREG, MYH1, DOC2A, KTN1, HOXB3, GMPPB, ALDOC, AKIP1, NR6A1, BICRAL, EIF3D, APEX1, PRMT8, SH3BGRL3, BYSL, DDIT4, CARS2, NTAN1, FERMT1, ARL17A, APRT, PHTF2, GNL3L, MRFAP1L1, LMO4, SPTLC2, TPGS2, SRP14, SRPRA, IP6K2, GTF3C2, SPCS2, PHACTR2, PDC, HS2ST1, HSP90AB1, SFTPB, XRCC5, DHRS2, PPP2R2A, BACH1, POP7, INPP1, NME1-NME2, MRPL9, SKA1, ACOXL, GSPT1, MFN1, PSMD13, SNRPD1, NBN, G3BP2, SCAMP3, HSFX2, SRSF1, KRT19, TPBG, SMURF1, RAN, APBA2, JPT1, CUL3, POLH, MCTS1, CYB5R2, SRD5A3, MADCAM1, ACAP2, MLLT10, ERAP1, ARMC9, KIF2A, POMT2, SMARCA5, SRRM1, TRA2B, CKLF, RAB11A, RAD51, PSMD14, SRP19, PSME4, RPL14, SERPINB5, CDH1, TWF1, PCNA, UMPS, RPS6KB1, PSMA2, SNRPC, UCP1, HNRNPL, PHLDA2, CD55, ISG15, AHR, MAD2L1, NAA50, H3C8, LSM2, GART, HNRNPA3, VRK1, ABCD2, RAB7A, COG5, NPAT, COPB2, MACO1, RACGAP1, PRPF40A, RAD54L, EIF5B, BLVRA, C6orf120, KRT18, POLR2K, SRP72, MAPRE1, TLE4, SPOCK3, ACP1, SNRPA1, PSMF1, DNAJC16, KLHL24, EED, TMX1, CMTM6, CDKN2A, AKR1C2, TIMM8A, TAOK3, RNF6, ABCF3, SRPX2, GNPTAB, SNRNP200, KCNAB3, CXCL5, CENPA, CDYL, AHCTF1, SIVA1, MAPK1IP1L, GNL3, HDAC11, TAF1D, PPP2CA, BCAN, GPX1, FASTK, YME1L1, ATP5MJ, ARL8B, SCAMP1, UBE2I, CLPX, ZNF426, TNR, THG1L, CMKLR1, DHX15, ARL6IP5, VAMP8, GAS2L1, EOGT, WASHC4, TMED9, ABHD17B, HEBP2, ZNF783, RBM15B, WDCP, ITPKA, SLC37A1, RAB1B, TOMM6, KLC1, LPCAT1, PPA1, SET, CHEK2, MYH6, RPL24, TSFM, PPCS, DAD1, H3C1, ITGA2, FAU, DDX47, ACBD3, CSTB, HECA, OSTF1, TUBA1C

Column: OTT-6-447-S4.xml.xls-t-test_p-value_threshold_0_01-Unnamed_160
Caption: Health. The fold changes of genes that were upregulated in cancer are also reported (**Supplementary Table 4**)  The fold change of genes that were upregulated in cancer
Genes (1988): GNA15, S100A6, SHISAL2A, IRAK2, CTSG, MAOB, UBE2C, MET, DEPDC1B, TFDP2, FUT6, VSTM2L, ANO8, AIF1, HIGD1B, ABCD1, BEST3, SDF2, VTCN1, KCNQ3, C1QA, GFAP, CPN2, GLS, USP4, EIF4EBP1, TXNDC2, KPNA1, HIP1, ASPHD2, SEZ6L2, CPM, APBB1IP, TUBG1, TSPAN9, TPSB2, TMEM255A, ARHGAP18, SCN5A, NECTIN4, STAT1, SLC7A5, CCL18, MCM6, PGAP6, GNPTAB, PPP2R2B, LRRC8A, PHF13, ADORA2B, SLC3A2, C2CD4A, VSIG4, TAGLN2, TGFBR1, LYNX1, FEZF2, PRB1, ANXA1, KRABD3, TMEM79, ALPK2, CDKN1A, CAMK2N1, DDAH1, RRM2, FBXL18, TNFSF11, LAIR1, PAQR4, SH3BP1, RSPO4, OR10A3, DLC1, LAMP3, NIPAL2, EML3, TRIM48, AQP1, ISYNA1, VAC14, NFE2L3, MAP1S, PIK3R6, GJA4, PPP1R14D, PCDHGA6, C1QC, P3H3, SPC24, SYCP3, C1orf115, EZH2, TMEM131L, PHF7, TLR5, FAM89A, SCD, PFN4, KAZALD1, NDC80, MAP3K14, BACE2, GSS, FBN3, ACP2, BATF3, OTULINL, PLEKHA6, KLK6, HLA-DPA1, PFN1, GLRX, SLC45A2, SMYD1, FLNA, FAM20C, ARMCX6, PABIR3, DEFB118, FAR2, KIAA1755, TLR2, CAMTA2, SERINC4, CACNB2, P4HA1, SDK1, PHLDA3, GIPC1, PDGFA, OR1D2, CD58, ALK, ITGAM, BAIAP3, CTSD, IRF5, UPP1, SMIM43, HCK, IL22, LY6K, CLDN10, CLIC1, EDIL3, RAP2A, SAMD9, SH3RF2, RHOU, RRAGC, PLCD3, FXYD5, HLA-DRB1, NPC2, FOXM1, PCDHGB2, TPM4, ILK, FAM110A, SDC4, LMNB1, MFGE8, CST3, ACAP1, ACP5, ATP13A5, BIRC7, CD44, SLC25A35, CHD2, IQGAP3, CHRNA3, SHANK2, C1orf162, RUNX1, OR1E1, POLE, LRRC8C, WASF1, ATP2B3, DCSTAMP, IKZF2, LRRC8E, C1QTNF12, NADSYN1, MOV10, FAAP20, PKNOX2, TP53INP1, USP35, CDT1, TANC2, MCTP2, ANKRD22, APH1B, MEI1, SCG5, MSN, TGFBI, CD276, ICOS, PROS1, HS3ST5, CTTNBP2NL, SEMA4G, PLAU, LIPH, HEG1, ZC3H12D, PIK3R2, C7orf33, ERBB3, WWC1, LRRC41, STRADB, CNTNAP1, LPCAT4, MALL, BAX, TUSC3, OSCAR, PCSK2, PRELID3A, EVPL, CYFIP2, CNTNAP2, TMEM117, ADORA1, ITGB7, MAST3, RPS6KA4, SH2D4A, INHBA, ITPRIP, CTSH, GAL3ST4, SMAP2, DENND4B, ESPL1, CD22, IFIT5, ADM, PARP14, BIN2, MS4A12, TMT1B, TRIM67, CBR3, KLHL29, SCRN1, STK17B, FNDC11, MAP4, MAPKAPK3, ST7L, HTR5A, CHEK1, ZGRF1, PNP, TREM2, MYO3B, PDGFC, SPRY1, E2F1, TUBA1B, HIF3A, BLNK, ARHGEF12, PRSS1, DUSP23, SOX4, EPHB3, SLC27A2, PDE9A, CXCL1, FLOT2, ZIM3, CDH6, FN1, TMSB10, EPSTI1, RAMP1, PAPLN, ARHGDIB, RNF125, AMOT, TRIM14, TTC39A, NGEF, COL13A1, MAP2, HTR6, STAT4, OSBPL10, SLC67A1, RHOBTB2, CXCL8, HLA-DRB4, S1PR5, EFHD2, MTMR11, ZNF557, DMBT1, MCUB, CX3CL1, HRH1, CD53, GRIA1, PCNX2, ADAM8, PADI3, TMEM158, CD47, CYBB, IL21R, C2orf72, KCNK5, LCOR, ERBB2, SPDEF, PCDHGB3, SPECC1, ABTB2, SRGAP2, GPR173, ACRV1, MUSK, ALOX15B, CBLN1, PGR, HGS, VN1R2, URB1, GJB3, WNT3, EHBP1L1, ETV4, COX6B2, RAB3B, S100A1, PCDHGA5, RAD23B, IGSF3, CCDC136, ELF4, SPTLC2, TMEM100, SH3BGRL3, UNC119B, ADAP2, RGS4, LDB1, PUSL1, ATP11A, PHLDB1, FGF18, OR1D5, DUSP4, PMEPA1, BICDL2, NIPAL4, MANEAL, HTT, CCL22, CCND2, NOS1AP, PPHLN1, FPGS, KLK10, IQSEC3, SHB, ADAM23, DOK7, ADGRB2, ITGAX, PRSS23, GAB1, PATL2, GABRR1, ERP27, NLRP1, LAMC1, BRINP2, PLCE1, PCDHGC3, VPS53, MS4A14, IL22RA2, DNMT1, TNFSF9, NR1D1, CD6, F11, CCR1, PFKFB3, PLXNA2, TLCD3A, ATP1B3, DDB2, PLK3, TRIM21, HEATR1, FOXK2, LAD1, EPS8, GABBR2, CPT1B, SHISA5, STBD1, AURKB, ANLN, LY86, COL3A1, LPL, NFKB2, KRTAP19-1, KIF20A, GGA3, CD70, MPZL2, C1orf116, AMOTL1, MYL9, PLAG1, SQSTM1, MYBPH, UEVLD, TIGAR, PRICKLE1, MISP, SP110, ARSJ, TMCC3, PRKACG, KRT37, GPCPD1, TOMM34, TMEM154, ARHGAP29, UCN, IL36A, SMIM24, COA1, PLXND1, RPH3A, EEF2K, RPS6KA2, KCNN4, C2orf81, HES2, SLC20A1, ALKAL2, IGF2BP2, INSR, ITPKC, CCNA1, PRDM1, LCN2, TMEM163, PLP2, MICU1, BCL2A1, TLR7, TAS2R40, SMYD5, SLC22A4, DRAM1, MFAP2, TAFA5, MAPK11, CLEC7A, GPR35, BTNL2, SIRPA, LRG1, CTNS, LLGL1, TNFAIP6, DIRAS3, CAPN12, TGM2, SEL1L3, IL27RA, SMARCA4, RYR1, FBXO41, RRAS, AP1G2, BCL2L1, PBOV1, CLDN18, PCDHGB6, SV2C, CDH18, NRGN, TBC1D3F, HMMR, CRACR2A, DDX52, ARMCX3, SPRING1, AKNA, GNPDA1, NGFR, TMEM92, SHOX, TMEM52B, RUNX2, ST8SIA3, SKA3, CCDC88A, ITGB2, FAM20A, CCL13, HLA-C, PTPRE, LAMA5, HDAC9, KIF23, HDAC7, FHOD1, IKZF3, BEAN1, TYMS, AKAP6, TTLL3, MTHFD1L, HTR3B, PSMB2, TNS3, EVA1A, GALE, CLEC5A, ALDH3B1, SELL, CHI3L2, NTRK3, VDR, MLKL, MRPL14, CANT1, RAD51B, ABTB1, C1orf216, SERPINB8, SIPA1L2, MEX3A, LEMD1, HSPB3, TYROBP, SNX24, OR2L2, DCC, FANCI, SPIRE1, SLAMF8, COL5A1, MAD2L2, ACSL5, SVEP1, CABYR, MOG, RIMS2, INHBB, ELL3, STXBP2, DTX4, PADI2, MND1, KLK12, CRISP1, WIPF1, FGF2, GATA1, TGM4, POLDIP3, CIMIP2A, MATR3, PARVG, CASP10, SLC1A5, TNFRSF18, CD300A, P2RY6, PCDHGA10, ECE1, FCER1A, IGSF9, RASA4B, NPLOC4, PIAS3, JMJD1C, CCDC88B, ACP1, TAF10, ANKRD2, HLA-DRB3, MEDAG, ITPR3, KCNMB1, MAPK13, ETV1, BTBD10, SYCE3, ENDOD1, CX3CR1, ATIC, SYNDIG1L, CD101, DMWD, CARS1, PDZK1IP1, UNC5B, NUDT11, KCND3, RNFT2, RELA, TMEM250, ADGRE2, TERB1, MLLT11, GPX1, RAB11FIP4, ANKMY1, DAB2IP, IDS, UNC5CL, RNF123, G0S2, DHDH, MAP4K1, CENPU, LAMB4, CTNNB1, CCNB2, ADCY8, NIBAN2, NRBP2, ARHGAP19, MPP3, TMEM53, SHROOM4, AMHR2, VARS1, CD40, CLDN11, NCKAP1L, PCDHGC4, GDAP2, HLA-DOB, LILRA6, UBASH3B, TUB, ATAT1, LRATD1, KCTD14, INAVA, UBFD1, PRAF2, PROC, PRPF18, S100A16, PRH1, CD177, VCY1B, CXXC5, GNB4, PCDHGB1, PTK7, CHPF2, PCDHGA9, FRMD5, LMO3, PSG7, KLHL2, ASCL1, PLD3, CFB, LMTK3, SGPP1, NOX4, TLR10, TNFRSF12A, FCHSD1, LSR, PLXDC2, RASGEF1A, ITGA3, SPACDR, DENND1A, TYRO3, MACC1, BHLHE40, HCFC1R1, BPIFA2, FOXN4, WBP2, AP3B2, HLA-DQA2, SV2B, PRSS3, FAXC, ARRDC2, POFUT4, PIGL, HAPLN1, CDCA2, MACROH2A1, CSNK1E, PIMREG, ATP1A4, ABCC6, ATAD2, ALDH1A3, GABRD, MSR1, TNFAIP2, C1orf226, SYT11, TNFRSF21, SIGLEC7, NKAIN4, NT5E, MAP4K4, KLC3, TNFRSF10B, REN, TPD52L1, CDC45, GRIA3, DCAF15, WARS1, ACTL6B, RGS19, TBC1D3, NHS, TMSB4X, CNTNAP5, NELL2, FAM89B, PLA2G5, FAM43A, MRC2, DOCK2, CDC25B, CD33, CDKN2B, STMN2, PTP4A3, S100A8, CFI, EMP3, CSTA, CTTN, PSG4, LDLRAD3, SUSD4, SCD5, FCN2, RNF24, ZDHHC24, LAGE3, TWIST2, ARL6IP5, FRMD3, GRB7, PTPRF, CDK16, LGALS3, FOLR2, ERLIN1, PCDHGA7, TSC22D1, BAG6, GJA5, TGS1, PRR14L, FCER1G, S100A11, RORB, MEGF9, KISS1R, PAPOLG, ALOX5, TMEM98, PAQR9, DLEC1, LAMB3, HES6, DOCK10, MLLT6, ROR1, S100A5, ZIC5, CD63, PLXNC1, IER5, VASN, HLA-DQB2, GBGT1, GPSM2, CDCA5, RTKN2, RNF207, LMAN1L, MRTFB, GNB5, ARAP1, SPATA9, PC, PRMT2, ZNF518B, SPINT1, MARCO, PPP1R9B, RBM17, HIP1R, IFT140, HAVCR2, CHI3L1, MUC12, KHNYN, SIDT1, CAPN3, BMP1, MICALL2, CTSS, ETNK2, FBXO2, RNASE6, SBNO2, ROPN1L, DGKA, CD83, CRTC1, ZNF333, CHRM4, VRK3, PRMT2IP, SEC14L1, MIEF2, MSS51, FPR1, QSOX1, POLH, GABRA4, TAP1, PALM, ASF1B, KYNU, LY96, COMP, ARTN, NOD1, BID, SERPINB1, SLA, TIAM1, EMP2, TMEM63B, ZNF81, ANK1, LEPR, FBXW7, ACY3, PTAFR, RAD18, IGSF8, PDE6G, PILRA, PLEKHG4, CRYBA4, CRLF2, P2RY1, CTXN1, DOK3, PIGR, NABP1, CDA, TRIM63, DPYSL5, SEMA7A, RASGEF1B, CD163, DEF8, SCN1B, PM20D1, TMEM234, MELK, FAM78A, EFNA3, FLII, CUL7, SCN2B, DUSP5, RABGGTA, IGHMBP2, DIAPH1, DND1, LRRK2, NOCT, APLP1, EPHA10, DOCK6, ARPC2, ISX, NPTX2, CCND1, CDH13, CRACD, TMEM41A, CHD4, RAC2, LMO1, FGF1, STAC, ST6GALNAC5, SLC4A2, LHX2, PCDHGB5, SMIM12, SLC25A37, ZC3HAV1, SAMD9L, MYOCD, CXCL16, RBMS2, SH3TC2, FAM216B, DLGAP4, PIP5KL1, CFL1, PDE4C, HIPK2, FIBCD1, TMEM51, MS4A4A, CSF2RA, CLEC12A, MAPT, CABP4, IL2RG, EPOP, TMPRSS6, PLPP4, UBQLN4, MACROD2, TOP6BL, NCF2, RHEX, LYPD1, TBC1D22B, TNFRSF25, ATP6AP1, CHFR, PPM1N, SH3GL1, CKLF, RASAL2, SLFN13, S100A4, DLG4, CR1, SEC16B, TCIRG1, CARNS1, MAP3K1, SPINK2, YARS1, GDI1, ZMAT3, B4GALNT3, ANKRD44, SLIT1, PDE5A, DVL1, GAB2, TCIM, CDH3, RNF144A, ADRA1A, TOP2A, PDLIM7, HLA-DMA, DDIT4, JPT1, MRPS25, FADS3, KRT19, LMF1, HEY2, KLF16, CD274, MDK, KCNK10, ZBTB35, ZNF75D, HFE, LILRB3, CMTM1, MYH8, LASP1, RTKN, SLCO4A1, SFTPB, CHAF1A, CSF2, ULBP2, PPT1, GALNT12, FAM47E, MS4A6A, ENO1, CXCL2, SLC28A3, C12orf56, CCN6, UBE2QL1, DENND6B, MAPK1, ARL4C, COL10A1, CALCOCO1, TMC8, FAM43B, IFNA17, TIPE2, GGCT, MBOAT7, CDC42EP1, SNX1, PKIB, AGRN, XPR1, PPP1R13L, RECQL5, MCF2L, SNX22, CALML3, OVGP1, DPYS, PRSS12, BCL9, NTM, CCDC160, LTBP3, SMAGP, FPR3, MMP16, TAX1BP3, GPRC5B, TLCD2, PCDH11X, GATAD2A, EHF, TNC, ANKS6, CLU, IGFL2, VSNL1, S100B, TPSAB1, HLA-DQB1, CCDC88C, GABRB2, SELPLG, SHMT2, RAP1GDS1, CORO2A, SNORC, ITGA2B, NCAPG, BCAS4, ARMC9, SLC9A5, DPP4, SERINC2, MARVELD1, NLRC4, KDM4C, NPC1, SH3GLB2, CRLF1, CAPZA3, FCAR, LRFN4, FJX1, GPR161, CD52, IGSF6, FOXQ1, TEK, RCC2, CORO1A, CCDC148, MCM4, GPBAR1, SYN1, ABCF2, SFN, HIF1AN, EPS15L1, SLC9A7, PLEKHA4, ADAMTSL4, TMEM130, WNT10A, HMCES, PBK, WAS, RPS27L, STRA6, IRF3, THAP3, SIRPG, GTF3A, NAB2, SLC30A2, TDO2, DHRS3, PARVB, ACTN4, DHX8, HES4, SDC1, IGSF1, ITPRIPL2, TUBGCP6, ZNF469, ARRDC1, GAS7, LONRF2, FOLH1, SPRR4, CD74, LY6D, SIPA1, APOC1, TOR4A, FNDC4, KHDRBS1, IGFBP6, C3, CCM2, SERTAD2, TFF1, ABCC3, BBS1, STAP2, MTHFR, DYSF, PLCD1, XPO5, RNF213, STK26, BLTP3B, ALS2CL, NKX3-2, IL13RA1, WFDC10B, CYSRT1, CDC42BPG, VSTM4, CKS2, MILR1, SEC14L2, PAOX, PYCARD, TRAFD1, ZFAT, EREG, ETHE1, APOE, DPYSL3, SYNPO, SIGLEC15, HMGA1, KRT15, SEMA4C, SYTL5, ADAM2, CLDN7, LPAR5, MBOAT2, IL1RN, ECM1, CAP1, ARID5B, ITPR2, AHNAK2, TRIP10, PXDN, C1QB, PDZRN4, STRADA, TFE3, TNFRSF1A, LGR5, FLRT3, LST1, ZBTB33, ST3GAL4, SPAG6, NRIP1, DNAJB13, ITGA2, APLP2, IL4R, SLC4A7, PFKFB1, NUSAP1, FABP1, IL1RAP, KCP, LILRB1, TRIM5, HCLS1, SAMD4A, MAST2, B3GALT1, ADK, TEC, CD109, NRCAM, TIPARP, PLXNB2, KHDC1, PCDHGB7, PON2, RASA1, CDH11, IFNAR2, IMPDH1, NDE1, ANKFY1, CTC1, CST5, CHST2, PCDHGA11, TMEM176A, CYP2S1, MR1, ICAM1, MGAT4B, LZTS2, HNF1B, ADTRP, SERPINB3, EPHX3, PPP1R1B, SLC47A1, EGFR, CLEC2D, RGL3, MGAT5, SLPI, RASD2, CDC42SE1, IL33R, MMP11, C4A, RHBDL3, AMIGO2, AKAP13, MAP3K6, IGL, GALNT7, PKP1, PPIL4, TIMM29, IL17RD, SPARC, STX3, PTK2B, BCAT1, ICAM4, TPP1, NPB, RAB15, ABR, FANCA, FAM111A, PAPPA, PPL, BPIFA1, PSTPIP2, GLT1D1, WDR55, NDST4, PPP1R17, ARHGAP23, SRRT, RNF19B, CHPT1, SLC39A10, WFDC6, GANC, ITGA6, LTB, RASSF5, MAMLD1, VSIG1, RIPOR2, ENAH, DNAI2, HRH3, PHF19, MICB, TGFB1, GLRB, LILRA2, CTSC, RAB11FIP5, CD300LF, MXRA5, PKN1, PCDH11Y, MAP7D3, SLC2A5, CDK5RAP2, EEF1A2, PCDHGA3, PAFAH1B3, SNX8, CIAO1, SRL, DTL, ASB4, TMEM108, CDH4, VASH1, EXO1, MAP3K11, RASA4, CDK18, RTN2, CORO1C, CNFN, MXRA8, TMPRSS4, WTIP, PLEKHG2, TACSTD2, APOC2, RHOG, LDLRAD4, NMU, CDK5R1, RRP9, PEA15, ASPHD1, P3H1, COL1A2, MPRIP, C10orf90, PCDHGA1, NCF4, SAGE1, SPRY4, BAIAP2, ADAD1, ADAMTS17, STK32A, APOL4, TBC1D1, RBM19, SNCG, SALL3, GAB4, MOXD1, COL8A2, SREBF1, IVL, CADM3, ADAM12, MYT1, ZSWIM5, CARD9, MIF4GD, PIP5K1C, RNASE3, CD1A, CBLN4, SUSD1, OR2H1, PRSS2, TMC6, SEMA3B, KLF12, ARHGAP9, FLVCR2, CAMK2N2, LAT2, PLAAT3, GRHL3, SIRPB1, HACD1, SOAT1, PHLDA2, LRRC4, CDCA7, CST6, PRODH2, THRA, SSTR4, FAM120A, USB1, CDC42EP5, NOTCH3, DACH2, MOGAT3, IKZF4, HPCAL4, PRKCE, TM4SF4, CLTA, PCDHGC5, LIMK1, TMEM74B, DRAXIN, ANKH, EPPK1, PLEKHG1, SERPINH1, PDLIM4, HYAL2, SPATS1, BCKDK, SIGLEC6, MST1R, OTX2, ENTPD1, KCNK15, PTCHD4, PLK2, LUZP1, C12orf75, DNM3, SEMA5B, SIPA1L1, MYH14, SNX30, GINS4, CRABP2, CD68, ESYT1, KIAA2013, HPN, QPCT, PTPRU, HOXD9, TRAF5, LRP4, PRR15, EGLN3, NPDC1, PLXNA3, TRD, PGPEP1, LOXL1, P4HA2, RELB, TDRD10, PAQR6, RUBCNL, STMN1, CCR5, CITED1, CCL15, IL4I1, KCTD13, CC2D2B, RENBP, AK1, CDH2, CYBC1, DENND2D, THRSP, MKRN2, LYPLA2, CEP170B, CLDN16, RUBCN, SHISAL1, LCP2, PNPLA6, TAB3, CAPN9, DNAJC5B, SLC6A1, KDELR3, KCNB2, GAS6, OIT3, ZC3H12A, SYT12, ENO3, ACOT7, CA11, NEMP2, ZNF581, FIZ1, PRLH, TCOF1, SDC3, GRIK1, STK17A, MTHFD2, ICAM5, CORIN, OPRPN, LGALS1, NPTXR, FAM90A1, ESPN, SERPINB4, RMI2, MNDA, TK1, RAB27A, ME3, MYO1G, ZYX, PXN, FCRLA, TBCD, HLA-DOA, HELB, RHEBL1, MREG, ITCH, PCDHGA12, SPTAN1, GALNT5, FYN, HMGA2, CELF4, SYNC, PCDHGB4, CDSN, ENC1, HYDIN, XKRX, TBC1D3H, FCRL2, TSPAN32, CRHR1, SPIB, KIF18B, ACVR1B, B4GALT5, ZFHX3, CENPA, ORAI2, NOS1, SAMHD1, LURAP1L, C12orf76, TREM1, SPANXC, FMNL1, DUSP6, HAPLN3, OCIAD2, IFNA21, C3AR1, E2F7, MUC1, STAT6, LZTS1, GSDMB, KCNJ2, B3GNT3, POLR3C, SIGLEC1, PYY, STARD3, SYNGR2, SPATA31G1, HPGDS, H2AX, ASPM, GUCA1C, TRAK2, CAPN13, GBP2, CC2D1B, FGR, VCY, ALOX5AP, FADS1, YIF1B, PCSK5, LIF, AXIN1, POU2F3, PLXNA4, ZDHHC19, MINK1, MLX, SPHK1, C4B, CCR3, XYLB, PLSCR3, DISC1, RAB32, CEMIP, CD59, TAOK2, C19orf33, SMPDL3B, EHD2, RASGRF1, GEMIN7, STING1, UHRF1, DNAH3, C2, SASH3, CHST11, GYPB, MVP, SERPINA1, DAPL1, PDK3, DOCK11, ERICH1, LGALS8, TTL, PDE1C, DESI1, CALML4, LAMC2, TIMP1, GPR153, CD4, LMNA, CCDC82, SMARCD3, NALF1, TBC1D3C, TNFRSF10A, AGR2, CNBD2, DCAF7, EDEM1, YPEL4, AGO4, PERP, RUNDC3B, CILP2, PCDHA3, CFAP92, PLEKHG5, UCP2, SLC22A14, TEAD3, PDE4DIP, CCKBR, DDIAS, CYP4A11, RBPJL, HLA-DMB, EML2, RAP2B, ETV5, KRT13, FAM135A, HLA-DQA1, MS4A7, SHROOM1, MYCN, LRP1, LCMT1, COL8A1, ADAMTS18, SLC2A13, HEATR6, AMPD3, GPR84, GRAMD1A, INPP5K, JAK3, ASPNAT, KIAA0408, TAPT1, ZNF710, H2BC15, JADE2, PAM, DIAPH3, TENM1, ZCCHC18, GDF15, FSTL3, NMT1, SNRPN, PLEKHF1, RXRG, GDF1, DEPDC1, TRIM35, BMP2K, PCDHGA4, RAD51, VAT1, LAMP5, CXCL14, OR1D4, PHF2, GTSF1, LRRC75A, OBSCN, H2AC25, PTGFRN, NAB1, MYD88, NRROS, ARPC5L, KLK7, KNOP1, MTUS1, OTUD5, MROH6, INSM2, RRBP1, IL16, PELI1, RHBDF1, BNC1, GOLT1A, IL10, BCL3, HGH1, GLS2, APOL1, PIP4K2A, DYRK2, PCED1B, RAB20, PLIN5, PSG1, CRTAP, MICAL2, TESPA1, EIF2AK3, CD84, SHCBP1, WDHD1, SKAP2, SLC27A6, BMERB1, TMF1, CSF1R, RGL2, INPP4A, TLCD1, SERTAD4, CHD9, CYP1B1, RARA, CENPF, CDC42EP3, C10orf62, CD151, BTK, THSD4, LOXL2, PTPRA, UBE2A, PKP2, FSTL4, MYH10, PHYHIP, VWA5A, CLIP3, PTPRO, CD86, PTPN7, SYTL1, GAS2L3, AVEN, LILRB4, RDH5, OR10C1, WNT7A, CREB3L1, LAPTM5, UBE2E2, SNAI3, S100G, BTN2A2, DST, GOLGA7B, KPNA2, PLIN2, TBC1D2, BHLHE41, FOXP4, EMILIN2, CDH23, COL1A1, EIF2B3, USP18, GFRA3, SFXN3, SSH3, CNTN1, B3GNT7, SNX20, BACH2, JAG2, IFI30, SPATS2L, LONP2, CHRNA1, GRK3, HPSE, ST14, TLE3, SLC34A2, PCDHGA8, KNL1, LYN, SPOCD1, FAAH2, KIF5A, SLC18A1, SPATA31H1, GPR68, B3GAT1, NHSL3, NOD2, SYNJ2, ARRB2, ST3GAL5, H2AP, CLDN1, LEPROTL1, SLC1A4, HJURP, SLC2A6, THEMIS2, DAZAP2, VCAN, CH25H, MYB, CREB5, CMTM3, MYO1F, TGFA, CLDN9, TRABD2A, BTLA, PLAUR, IER5L, GBP3, SPC25, CYP2A6, NUP188, BUB1, NR6A1, BIRC5, NEBL, CORO7, SLC35C1, DHRS9, WDR62, VSIG10L, ARHGEF2, INPP5D, OTUD7B, RAB38, SEMA6D, SH2D5, PSG6, TUBA4A, ZFP69B, KIF4A, SHC3, MIXL1, NICOL1, RAPGEF5, NIBAN1, CHIT1, PPP4C, ADAM18, SEMA6C, TNFRSF10C, SLC17A9, INPP5F, PLXDC1, LY6E, ARHGAP30, ARPC5, ANKRD40CL, CTPS1, PSD3, SPOCK2, KCNJ5, STK10, GIT2, FGF23, APOBEC2, SLC8A1, SELP, SEZ6, SH2D3A, CHD1L, MPL, MID1IP1, OLIG1, DSC3, INF2, KCNA3, SCEL, NRP2, UACA, CLEC16A, CD1C, NFKBIE, FAT2, SULT1B1, FNDC5, TCP11L1, PI4K2A, PCDHGA2, MKI67, RTN4R, RGS11, LENEP, ZCCHC12, APLNR, ADARB1, ELF3, BMAL2, CD55, TRIM47, TBXAS1, TESC, PRKN, NCDN, KRT17, GFUS, PPM1J, RAB34, ADAMTS9, IKBKE, KCNA6, EPHA2, NOL6, STEAP3, ITGB4, P2RY13, MCTP1, PCLO, PRKG1, KLHDC8A, CNOT12, ATP2B2, MCEMP1, CTSB, SEMA3F, DOK4, CYP2E1, ACTN1, CCND3, BBLN, TTC39C, PAG1, BASP1, ZNF883, NLGN2, TNIK, SYTL2, CENPK, CTSA, DCUN1D3, EI24, CELF1, ADCY7, CENPM, KLHDC7B, AP1M2, TMEM144, HCN4
